Gene lists read by software from the paper's tables and supplementary files (Rummagene). Names were converted to human gene symbols, whatever the organism studied; row order is not kept.

Genes (5): HAVCR1, LCN2, MINDY4, NUMA1, PLIN2
Column: DM2015-251403.nxml--Marker
Caption: for diverse clinical questions, identified in biological fluids of RCC patients (Tables 1 and **2**)  Potential urinary biomarkers in RCCNMP-22Ozer et al. (2002) [77]Huang et al. (2000) [78]NGALMorrissey et al. (2011) [83]KIM-1MMPsAQP-1PLIN2

Paper: PMC4398943
